Paper: PMC8168541
Source: Rummagene, which extracts columns of genes from supplementary tables. Genes are given as human symbols even where the study used another organism, and not in the table's order.

Column: fmicb-12-623739.nxml--Items
Genes (7): IFNA1 IL10 IL17A IL1A TICAM1 TLR4 TNF
